Paper: PMC13503578
Source: Rummagene, which extracts columns of genes from supplementary tables. Genes are given as human symbols even where the study used another organism, and not in the table's order.

Column: Table_1.xlsx-Table_S2-Table_S2_Prediction_of_Disease_Targets
Genes (1263): BBS7, PARP2, APOC3, MCHR1, CYP27B1, TLR9, GTF2H2, SLC22A4, SHBG, PFKL, STX5, ETV5, RIPPLY2, FAS, PYGB, TUBG1, ADM, SLC7A6, PTCH1, DDX41, MTA2, BDH2, MDM2, TNFRSF10B, LGALS9, ZFAND4, TULP3, ADH7, EXOSC4, SLC18A3, SERPINA1, H2AC20, GPS1, LYN, CCR1, PREPL, FAN1, PANK2, SIM1, KCNJ11, KCNA5, COMT, CFHR5, NR0B1, ATP6V0A2, NSUN3, KLF11, FIP1L1, CCL5, CDC123, FEN1, UFC1, SIX1, MANBA, HOGA1, NPAP1, KLHL5, LGALS1, TMEM174, TMEM231, ALG14, GALNS, PFKM, PGAM2, NEFL, PARK7, PLAAT2, CDK4, FGF23, FRAS1, MYO19, CRB2, GPATCH8, GK2, DEUP1, FFAR2, IFT27, ACAT1, NEK9, RPGRIP1, SARS2, CARMIL1, ATP6V1B1, RUNX1, SLC6A14, ITGA2, IL7, AGL, PREP, PSMD12, AOX1, CEP19, PAX2, MGAM, SMO, ZNF3, QDPR, B2M, VCP, CRH, ECHS1, B3GNT4, FAM161A, ATP8A1, STAT1, SPTB, G6PC1, PIK3CG, FTL, UFL1, IL1RAPL2, DNM1L, CKM, KCNQ1, CCDC63, GCK, E2F4, MCL1, TRIP4, MAPK8, POLR2A, BCL2L2, GP2, MC4R, BAZ1B, ACADM, ERCC2, SLCO1B1, COQ2, ISL1, H2AC4, FAM217B, MAF, OR8J1, GTF2H3, SMARCAL1, VMA22, FOXA2, SLC25A20, MIPEP, FAM20A, POLD1, PAX6, PPM1B, CHD2, ALPL, HAVCR1, CEP135, NDUFAF5, CDKN1C, HDAC3, NR1I2, CPS1, NT5C3A, WDR37, GPI, LZTFL1, SLC2A9, IRF4, INVS, PPAT, LIPE, AIPL1, AICDA, HFE, HAX1, OFD1, IFT81, NUDT10, GALE, IL6, SLC25A26, SLC22A6, KANK4, HLA-DQA1, NOS3, CYP17A1, SLC2A8, NCOA1, ATP6AP1, SCARB2, ACADSB, CD40, RAG1, PGA3, DHRS11, ITGAM, TCL1A, DPP4, PHKB, SI, SMARCA2, PHKA2, SERPINF1, ERCC1, CFH, RDH12, TLR2, CSH2, ZBTB20, IL13RA2, CNTROB, RELA, PIGW, DDB1, DDX52, NKX2-2, FASLG, DRD2, CDK1, TIMP1, SLC39A13, ADIPOQ, LCK, SOD1, NUTM2F, H4C1, CST9L, HLA-A, ANO3, CDKN2A, GANAB, CXCR3, CAMKMT, BCL2L1, CD22, SIX2, AKT1S1, MAN1B1, PLOD2, ID3, PYGL, ICAM1, MMAA, ECI2, KANK1, GMPPA, COPS7A, CEP295, DNASE1L3, TG, DNM3, CBS, SLC19A2, PHKG2, BBIP1, AVPR2, ATP6AP2, VEGFA, ZNHIT3, RFX2, HLA-DRB1, CNNM2, ABCC4, KANK2, COL4A5, CHD4, RBX1, PRPSAP1, SLC26A3, NLRP5, PFKP, PTGS2, CETP, POLR1A, DYNC2LI1, THPO, MYB, H2BC3, G6PC2, ITGAL, MPI, KRT18, PLAGL1, SLC38A7, SLC3A2, SOX11, MME, ZNF518B, PANX1, BBS10, XIAP, DOCK7, CFTR, DHX9, COPS2, OR5H14, DPPA5, DDX1, SPCS3, SBSPON, ESR1, DOLPP1, PTRHD1, SLC6A15, BCR, ADRB3, SLC7A13, MPDU1, C3, RELN, RREB1, P2RX7, ABCC8, ALDH18A1, PRPF8, AHCY, GPRC5C, WFS1, CACNA1S, SLC41A3, ABCC3, AGT, SOCS3, IFT172, GYS1, CDK6, HLCS, IGF1, UBA5, ALG6, HSD17B10, SSBP3, PRDM1, CRX, RETN, AFG2B, FXYD2, NEK8, CUL4B, CYP2E1, GPR161, CDC42BPG, BBS1, HIBCH, SCARB1, IQCE, RYR1, SP7, CSF3, NLRP1, DYNC2H1, RPGRIP1L, TCF7L2, SERPINA7, PIK3C2A, ABCG2, DNAJA1, GLIS3, CCL3, GTF2H1, CD19, SLC22A7, CYB5B, IRF5, TOR1A, FSIP1, MOGS, LMX1B, CD160, BLOC1S4, MYO18B, DNAJB4, HNF1B, DIABLO, HLA-B, MYO7A, ACAD8, PCK2, TNFRSF11B, NAGS, PKD2, MS4A1, ZPBP2, PECAM1, PTH, RILPL1, CORO2B, TET2, HMGCLL1, HMGCS2, LMNA, SLC7A9, HLA-C, DARS2, RB1, ADRA2A, CCNA2, SOX17, SLC6A19, PDSS2, COG2, RNF25, EDN1, CRP, TCP1, OIT3, GUCY2D, FTO, TBX6, MPDZ, FCHO2, ACAT2, PCSK1, PPIB, SLCO1A2, ADA, CCR2, THBS4, DZIP1L, CDKN3, FAM53A, PRPS2, CSF3R, PTPN22, CYBA, CEP192, CSTF1, TTC8, STAR, WDR1, APOA4, SMARCA4, MKS1, ABCA4, PLCE1, PLOD3, SLC4A4, AKR1B1, TRIM32, NPPA, AIRE, CD4, UBE2D3, UPB1, LHX1, SIRT1, CSH1, CASP9, ITGB3, CLPS, MYO5B, CKB, ZFP57, SLC16A7, HADHA, ABCB1, CYP2B6, ALDOB, SLC13A2, SLC6A9, NHERF1, MYO1E, RARRES2, TRPM6, KIF12, THBD, LCT, PHKA1, ADH6, ADCY10, METTL2B, SFPQ, NKX6-1, WDPCP, OGG1, WRN, EMC4, HNF4G, LDHA, CFAP91, CD40LG, TCEA1, TGFB1, TFDP2, IER3IP1, SMPD1, HDAC1, ERCC6, UMPS, HECTD4, CSTL1, SLC30A8, CYP21A2, MNX1, HNRNPU, MKKS, PGBD3, DOLK, CHKA, ANLN, SLC2A6, TNFSF13B, GATA4, G6PD, H3C1, UFSP1, TSC2, TP53, MYC, TNFRSF8, CFLAR, ADH1C, NME2, CYP2D6, EP300, CD2AP, F8, PGM1, JAK2, MAT1A, COL4A3, MEFV, TAP1, COPS7B, C17orf78, CNTN5, POLI, CDKAL1, NELFCD, CKMT2, G6PC3, B4GALT7, GGNBP2, CAPN10, SLC7A7, UTS2, BIRC3, SLC1A4, HBG2, EIF3L, DNAH5, VDR, CEL, DGKE, APPL1, NPHP3, ONECUT1, CD14, PNPLA6, TRIM8, TIGD4, APOA1, BBS5, CD93, VPS13B, R3HDM2, GYPA, ATIC, FBN1, TUBB4A, MEGF6, CCT6B, OAT, ADTRP, CEP164, CLDN14, HMGN1, SDCCAG8, IL10, PSMB9, GGT1, IRS1, HSPA8, PCYT1A, SLC16A1, TNFRSF10A, LRIG1, GREB1L, MC2R, PSMC5, MPP1, TBC1D3F, SLCO1C1, CDH10, CEP290, ZNF417, B4GALT1, MYBL1, ERCC5, DDRGK1, TOP2A, IFT74, HSD3B2, SLC6A3, PHKG1, SPP1, COL5A2, FTH1, NPHP1, CCND3, SERPINE1, ALB, IFNW1, SOX9, IL37, LEP, PDGFRA, ABCC11, SLC35C1, MT-ND2, SEC61A1, PTPN6, UFSP2, POLM, NFKB1, ITGB2, ALG2, CCNH, AQP1, DPM3, WWP2, SLC22A2, ANXA5, IFT20, ATF3, NFE2L2, ALG11, NEK3, IL1R1, CCND2, CLTRN, NONO, ITIH4, ATP6V0A4, COL1A1, IFI27, RFX6, GDF15, ELN, GK, FAH, PNP, SLC5A1, TF, SLC7A10, ABCC6, DCAF7, TBC1D3H, BIRC2, SLC23A1, NPHS2, GADD45A, ASS1, ROBO2, CNTLN, FLNA, MNDA, YY1, UCP2, FOXJ1, SYK, IFNG, F5, CFAP298, CXCL8, DPM1, TPP2, XPA, SGCE, POLR2B, ANOS1, PLAT, COL5A1, PPARA, SF3B2, ASIP, IL1B, GNAS, AHI1, SLC7A11, ALDH1B1, SIX5, LCN2, TOP1, NPC1, PKD1, HPRT1, CHAT, CR2, GZF1, FBP1, FBP2, MAPK1, BSCL2, GAD2, RBL2, CABIN1, BBS9, BLM, LCA5, TXNDC17, BRCA1, SLC44A3, SLC17A3, CHMP1A, DNAH11, CCP110, KCNJ1, WDR72, TSPAN16, SLC7A5, PRTFDC1, ZNF724, HMGCR, CCT4, LAMC3, PLA2G7, JUN, CAVIN1, HBG1, SELE, NDUFAF2, IFT140, MYH9, BAX, SLC22A13, SLC9A7, ABCC2, NGF, CRNKL1, AGXT, AMPD3, HNF1A, PLA2G4A, DHFR, SLC17A1, GDA, CAND1, IQCB1, INS, LEPR, SLC3A1, HTR2A, SLC25A15, FCER2, CUL4A, ADSL, IL1RAPL1, PON1, SLC22A11, NFAT5, ANO6, TPH1, ALDH2, DDX23, COL4A4, CEP250, PUS7, VCPIP1, SMARCA5, RIPK1, GPT, TLR4, SALL1, XRCC4, SLC17A2, CEP89, CYP2C19, APAF1, WNT9B, HPN, LIPC, SLC26A6, TPO, PRPSAP2, CROCC, ABCC1, SLC1A5, CXCL13, NEUROD1, IL18, TBC1D3K, SIPA1L3, RAD23B, PRPF4, RPL26, KDR, MSMB, ERCC3, MTHFR, UMOD, CCT5, CD79A, SIRPD, LAP3, SLC28A2, CDK5RAP3, SLC15A1, CFAP418, ATM, ABCB11, PDZK1, IGF1R, CLCNKB, TRPV5, SLC22A5, PRPS1, IFITM5, IL23A, SHROOM3, DNAJA2, CTLA4, SMARCA1, GYS2, CP, KCNA3, ACADVL, CYP11A1, KCNJ16, SLC27A2, SLC38A8, MOCS1, ARID1B, SLC7A14, SLC38A6, SLC7A8, GATAD2A, CYP2C8, CTR9, CLDN19, ST6GAL1, POLR1C, PAX4, MAP2K1, SLC30A10, CFB, DNAH8, DDC, KTN1, BMI1, NPHS1, AGTR1, SLC37A4, CRTC2, FADS1, P2RY6, PRCD, SLC1A1, NPPB, TNFRSF25, TP73, SLC7A1, UPK3A, DGUOK, CA2, ACAA1, UBE2D2, CYP24A1, NAT8, MAOA, HGD, AGPAT2, ADH5, NOTCH2, ADH1B, CTNS, PDLIM7, PDCD1, ZMPSTE24, ORM2, PGM3, PGA4, SFMBT1, ZNF730, SPG21, CD59, PHC3, APRT, TULP2, RBP4, NIPSNAP2, GSR, ARL6, HNF4A, SLC35D1, ORM1, SLC4A1, HADH, CDH4, UGT1A1, ATF2, PCBD1, EYA1, ITM2B, CASP3, CCT8, B9D1, GCG, HTR6, CDH23, FREM2, ALK, CLCN5, DUSP14, XRCC5, ID2, PYGM, GALT, HADHB, PDE4C, CD27, CAV1, SARS1, CCT2, CDKN1A, FASN, TAS2R20, TREX1, FCGR2B, JAK1, CCL2, SEC63, SSTR3, ZNF546, NR5A2, PYCR1, POLR2L, SLC22A12, SPIRE2, PFAS, MAK16, SH2D1A, PYCARD, ACTN4, CIMAP3, CYP2C9, PPARG, DNTT, SAA1, COPS8, EN1, DDX5, APOE, CENPF, PLK4, GORAB, LAMB2, CCNG1, ATP7B, GTF2H4, LRRC43, RFX3, CD8A, NEDD4L, GDF6, MYD88, DDX3X, HMGCL, NKX6-2, NPC2, CDH16, NUCLEOLIN, PARP1, PAX8, APOB, SNAPIN, IL10RA, NQO1, FABP2, GNA11, MMP3, CYP3A4, FGF21, ZNF780B, PAAF1, COL1A2, UVSSA, TBC1D3G, EIF3A, CCT3, VSTM4, ESRRB, LRP2, MYL2, TRADD, OCRL, CCT6A, GATA6, PRPF3, ENO3, SLC17A5, RABL2A, VWF, IFT25, MRM1, THBS3, ADRB2, GAL, DHX36, ACTN3, SCGN, CXCL9, MALRD1, TRPC6, TMEM67, LPL, VPS45, CASQ1, IGLL5, NR5A1, CD46, BLK, ALG1, SF3B1, SLC22A8, TMEM60, HHEX, ALDH16A1, PKHD1, KIF3A, ACAA2, ZFYVE19, ATG2A, GPHN, CD38, XAB2, BBS12, ALPK1, KPTN, HTR3A, CYP11B2, AATF, GALK1, TYMS, FCRL5, OR1E2, P3H3, TNFSF11, SLC26A1, MTFMT, APOA5, MCFD2, AKT2, GBE1, RPGR, SLC2A4, TNF, CFI, BCO1, TTR, MLXIPL, CD44, NME1, PLPBP, DNAJB11, PGA5, PC, NEUROG3, CASP1, CD5, GJA4, LYPLAL1, ANO5, LIPA, DDA1, CD55, ITGA4, XPC, IL12B, PCCB, CPT2, COPS5, EPO, ACE, TKFC, CASR, ZAP70, SLC34A1, CYS1, NFATC1, SPATA7, PSMD3, CRTAP, KCNJ10, SETDB1, BCAS1, GNB3, TSHR, UFM1, CIDEC, OTC, TULP1, TNFRSF11A, PTF1A, REN, SYNRG, BBS4, IFT88, SPRTN, BCAS3, ALG13, NLRP3, SLC28A1, MUC1, CCT7, INF2, BRAP, TADA2A, SH2B1, DECR1, KHK, KLF2, RERE, PAX5, ADK, RECQL4, GPR179, NFKBIA, RXRA, APEX1, EIF2AK3, PNPLA3, USH2A, TBC1D3D, HELLS, CKMT1A, AMPD1, POMC, JAG1, ZNF446, LRRC66, NHLRC1, SRD5A3, SHLD2, AGXT2, ERCC4, SLC2A5, ZNF365, A1CF, BAG2, MYCN, CLNK, THAP1, GRAMD2B, ALG3, SLC12A1, GCKR, PLIN1, GAPDH, APOL1, SNURF, SLC67A1, SLC16A9, XDH, PRKAG2, ADCY3, NEDD4, NSFL1C, WT1, ANO8, CUBN, HP, P3H1, GYG2, IFT80, MOCOS, SLC10A1, SLC34A3, ACACA, NUP107, CYP3A5, IL6R, EIF3K, SLC4A5, DPEP1, CASP8, ALMS1, BIRC5, COPS6, SLC12A2, AVP, PCNT, GAA, ERCC8, LPA, CXCR4, WNT4, CST3, ABL1, FKBP10, CHKB, GATAD2B, PRPS1L1, USP7, COPS4, TOP2B, SLC2A1, SLC22A10, ALDOA, COX20, PPP1R3A, FABP12, PRMT5, LMAN1, COL3A1, IL4, ABCC5, CXCR5, SETD2, DNAI1, RBBP4, LDHD, CST9, MB, VMA12, INPP5D, VCAM1, COPS3, XBP1, CRHBP, TMEM63B, KL, S100A9, RYR3, ETFDH, IGF2BP2, GATM, PDX1, GRHPR, BCL2, SLC22A1, NPR1, ABCD1, PCNA, RFX4, SLC2A2, EPGN, SACK1G, FHL3, ANKK1, CDK7, CAT, BCL2L11, DDB2, NSMCE4A, LPCAT3, AQP2, GTF2H5, BBS2, BCL6, PMS2, NIN, TAS2R16, RFX1, DRD5, DCDC2, PLD3, URAD, CLDN16, DDX17, NPHP4, MCAM, SLC12A3, AMBP, HTR1A, TMEM171, IMPDH2, PTPRN, CDKN2B, FECH, IFNL3, GHRL
